Paper: PMC6959222
Gene lists read by software from the paper's tables and supplementary files (Rummagene). Names were converted to human gene symbols, whatever the organism studied; row order is not kept.

Column: 41598_2019_57199_MOESM2_ESM.xlsx-Targets-Unnamed_2
Caption: VaD. The detailed descriptions of these genes are provided in the Supplements section (Table **S1**)  .Supplementary Information2
Genes (596): ABCB1, ABI1, ABL1, ABL2, ACTA1, ACTB, ACTG1, ACTN1, ACTN4, ADD1, ADD2, ADD3, ADRA2A, ADRB2, AFAP1, AGTR1, AKAP12, AKAP13, AKAP5, AKT2, AKT3, ALK, AMPH, ANXA1, ANXA2, APC, APLP2, APP, AR, ARHGAP32, ARHGDIA, ARHGEF2, ARRB1, ARRB2, ASAP1, ASAP2, ASGR2, ATF2, ATP2A2, ATP2B4, AXIN1, AXL, BAD, BAG1, BAG2, BCAR1, BCL10, BCL3, BCR, BDKRB2, BID, BIRC2, BIRC3, BLK, BLNK, BMX, BRAF, BRCA1, BTK, C1QBP, CACNG2, CAD, CALD1, CALM1, CALM2, CALM3, CAMK2A, CAMK2B, CAMK2D, CAMK2G, CANX, CARD11, CASP1, CASP10, CASP2, CASP6, CASP7, CASP8, CASP9, CASR, CAV1, CBL, CBLB, CCNB1, CCND1, CCND3, CD19, CD22, CD247, CD3E, CD3G, CD40, CD44, CD5, CD79A, CD79B, CDC25A, CDC25B, CDC25C, CDC37, CDH1, CDH2, CDK1, CDK16, CDK2, CDK4, CDK6, CDK7, CDK9, CDKN1A, CDKN1B, CEBPA, CEBPB, CFL1, CFTR, CHEK1, CHUK, CISH, CLTC, CNP, COPS5, CREBBP, CRK, CRKL, CSF1R, CSF2RB, CSF3R, CSK, CSNK1A1, CSNK2A1, CSNK2A2, CSNK2B, CTNNA1, CTNNB1, CTNND1, CTTN, CXCR4, CYTH1, CYTH2, DAB2, DAPK1, DAXX, DDC, DLG1, DLGAP1, DLGAP2, DLGAP3, DLGAP4, DNAJA1, DNM1, DOCK3, DOK1, DOK2, DOK4, DSP, DUSP1, DUSP15, EEF2K, EFS, EGFR, EGR1, EIF2AK2, EIF4EBP1, ELK1, EP300, EPB41L2, EPB41L3, EPHB2, EPOR, ERBB2, ERBB3, ERBB4, ERBIN, ERN1, ESR1, ETS1, ETS2, EZR, F3, FADD, FAS, FASLG, FBXW7, FCGR1A, FCGR2B, FCGR2C, FER, FES, FGA, FGR, FKBP5, FLNA, FLNB, FLT3, FN1, FOS, FOXO1, FOXO3, FOXO4, FRS2, FSCN1, FYB1, FYN, GAB1, GAB2, GABRB1, GABRB2, GABRG2, GAPDH, GFAP, GFPT1, GHR, GJA1, GJB1, GMFB, GNA15, GNAZ, GRAP, GRAP2, GRB10, GRB2, GRIN2D, GRK2, GRM1, GSK3A, GSK3B, GSN, HAND1, HCK, HDAC3, HDAC4, HES1, HIF1A, HLA-A, HMGN1, HNF4A, HRAS, HRH1, HSF1, HSP90AA1, HSP90AB1, HSPA1L, HSPA4, HSPA5, HSPA6, HSPA8, HSPA9, HSPB1, HSPB8, HTT, IFNAR1, IGF1R, IKBKB, IKBKG, IL1R1, IL2RA, IL2RB, IL2RG, IL4R, IL6ST, IL7R, INPP5D, INPPL1, INSR, IQGAP1, IRAK1, IRS1, IRS2, IRS4, ITCH, ITGB1, ITGB2, ITGB3, ITGB4, ITK, ITPKA, JAK1, JAK2, JAK3, JUN, JUP, KAT2B, KDR, KHDRBS1, KIT, KLF5, KPNA3, KRT18, KRT8, LAT, LAT2, LCK, LCP2, LIFR, LIMA1, LMNA, LMNB1, LTK, LYN, MALT1, MAP2K1, MAP2K2, MAP2K4, MAP3K1, MAP3K14, MAP3K3, MAP3K4, MAP3K5, MAP3K7, MAP3K8, MAP4K1, MAPK1, MAPK10, MAPK11, MAPK12, MAPK13, MAPK14, MAPK3, MAPK4, MAPK6, MAPK7, MAPK8, MAPK9, MAPKAPK2, MAPKAPK5, MAPT, MARCKS, MARCKSL1, MCL1, MDM2, MDM4, MED1, MEF2C, MEP1B, MEPE, MET, MSN, MST1R, MUC1, MYB, MYC, MYH10, MYH9, MYLK, MYO6, MYOD1, NCF1, NCF4, NCK1, NCK2, NCOA1, NCOA2, NCOA3, NCOA6, NCOR1, NCOR2, NEDD9, NF2, NFATC4, NFKB1, NFKB2, NFKBIA, NFKBIB, NFKBIE, NGFR, NKX2-1, NONO, NOS1, NOTCH1, NPM1, NR1H4, NR2C2, NR3C1, NR4A1, NRGN, NTRK1, OPRD1, PAG1, PAK1, PAK2, PAM, PARP1, PDGFRA, PDGFRB, PDPK1, PEA15, PEBP1, PECAM1, PGR, PIAS3, PIK3C2B, PIK3CA, PIK3R1, PIK3R2, PIK3R3, PIN1, PKD1, PLA2G4A, PLCG1, PLCG2, PLD1, PLD2, PLEC, PLEK, PML, POU2F1, PPARA, PPARGC1A, PPM1B, PPP1CA, PPP1R14A, PPP1R1B, PPP1R9B, PPP2CA, PPP3CA, PRKACA, PRKACB, PRKACG, PRKCA, PRKCB, PRKCD, PRKCE, PRKCG, PRKCH, PRKCI, PRKCQ, PRKCZ, PRKD1, PRKDC, PRKN, PRLR, PSEN1, PTEN, PTGER4, PTGES3, PTK2, PTK2B, PTPN1, PTPN11, PTPN12, PTPN2, PTPN22, PTPN6, PTPRC, PTPRF, PTPRG, PTPRJ, PTPRK, PTPRO, PXN, RAC1, RACK1, RAF1, RANBP9, RAP1GAP, RAPGEF1, RARA, RASA1, RASGRF1, RB1, RCAN1, REL, RELA, RELB, RET, RGS19, RHOA, RHOU, RIPK1, RIPK2, RIPK3, RPS27A, RPS6KA1, RPS6KA2, RPS6KA3, RPS6KA5, RPS6KB1, RPS6KB2, RRAD, RUNX1, RUNX2, RXRA, SDC2, SEC16A, SFN, SFPQ, SGK1, SH2B1, SH2B2, SH2B3, SH3BP2, SH3KBP1, SHANK3, SHB, SHC1, SHC3, SLA, SLC9A1, SMAD2, SMAD3, SMAD4, SMARCA4, SNCA, SNTA1, SOCS1, SOCS3, SORBS1, SORBS2, SOS1, SOS2, SP1, SPAG9, SPTAN1, SPTBN1, SQSTM1, SRC, SREBF1, SRF, STAT1, STAT2, STAT3, STAT5A, STAT5B, STAT6, STIP1, STMN1, STMN2, STUB1, SUMO1, SVIL, SYN1, TAB1, TAB2, TAGLN, TANK, TBK1, TCEAL1, TCF3, TDG, TEC, TEK, TERT, TFAP2A, TGFBR1, TGM2, TH, THRA, TIAM1, TIMM50, TJP1, TLN1, TNFRSF10B, TNFRSF1A, TNFRSF1B, TNNI3, TOP2A, TRADD, TRAF1, TRAF2, TRAF3, TRAF6, TRAT1, TRIM21, TRIM24, TSC1, TSC2, TUBA3C, TUBA3D, TUBB, TUBB2B, TUBB4A, TYK2, UBA52, UBB, UBC, USP9X, VAV1, VAV2, VAV3, VCL, VDR, VIM, WAS, WEE1, XIAP, XK, XRCC6, YES1, YWHAB, YWHAE, YWHAG, YWHAH, YWHAQ, YWHAZ, ZAP70, ZFP36

Column: 41598_2019_Article_57199.nxml--Gene
Caption: were manually checked by reading the corresponding publications. As a result, a list of **1**  Twenty one genes associated with vascular dementiaCOL4A1MTHFRNOTCH3HTRA1HTR1AACHEADRA1ABDNFBCHEGABBR2IDO1IDO2KYNUAADATKMOPPARGTACR1TDO2AGTR2SLC6A2AHR
Genes (21): AADAT, ACHE, ADRA1A, AGTR2, AHR, BCHE, BDNF, COL4A1, GABBR2, HTR1A, HTRA1, IDO1, IDO2, KMO, KYNU, MTHFR, NOTCH3, PPARG, SLC6A2, TACR1, TDO2
